Gene lists read by software from the paper's tables and supplementary files (Rummagene). Names were converted to human gene symbols, whatever the organism studied; row order is not kept.

Genes (35): RHOQ SEMA3C LRP12 VAMP4 DNAJB4 ACKR3 SPOCK1 NRIP1 RCAN1 GMFG SCAMP1 AMIGO2 WASHC4 SULF1 TTC3 TNC TSPAN7 KLF10 ABCG1 SEC23A PTHLH PSME4 BACE1 POPDC3 PHKB WASL PTPRG PHF10 KDM4B FOSL2 LTB KIDINS220 EEA1 MYO5A PSD3
Column: v1.xml-TABLE_IV-Gene_Symbol

Paper: PMC4340259
